Paper: PMC8211655
Gene lists read by software from the paper's tables and supplementary files (Rummagene). Names were converted to human gene symbols, whatever the organism studied; row order is not kept.

Column: 41467_2021_24080_MOESM4_ESM.xlsx-Fig_1b-2-3-4b_Supp_Fig_3-4-6-Integration_site
Genes (39): CIT, AP2A2, KHDRBS1, KANSL2, THOC5, KCNA3, PPP6R2, CD200R1, NUP54, SF3B2, ITGB1, TNRC6B, DNAH6, PLCG1, CPEB4, ADARB1, SMARCE1, VMP1, UBE2D3, MGAT4A, RPN2, GALM, CLEC16A, STAT5B, RASA3, NSD1, RPAP3, GIT2, ATXN2, ZSWIM5, ZNF274, FBXO7, RSPRY1, MLLT3, CPNE1, ERGIC2, MAN2A1, FCGRT, ZNF148
